Gene lists read by software from the paper's tables and supplementary files (Rummagene). Names were converted to human gene symbols, whatever the organism studied; row order is not kept.

Genes (1669): SPAG9, TRAFD1, CWF19L2, UBE2O, FXR1, LIMA1, HOXA5, NDUFS8, WDR43, TMPO, YWHAE, CACYBP, ILF3, LYPLAL1, AKAP11, SCAF11, NEMF, LMNA, RRP1B, RAD50, KIFC1, SFSWAP, ERBIN, ATP5PO, IPO7, DRAP1, TELO2, RPL7A, PSMD4, MRPS28, TDRKH, INA, DDX54, COPE, SF3B4, PLEC, CFL1, G3BP2, PANK4, GNG5, MTHFD1, HNRNPA2B1, KNL1, SRP68, KPNA2, SMG5, MRPS2, AMER1, ECD, DDX6, MRPS16, SRSF6, ACBD3, HCFC1, TUBB, CCT4, MRPS33, AKAP8L, ATP5F1C, SUB1, ZSCAN18, PSMD14, SMC3, DDX27, C5orf15, NOSIP, CEP55, STX17, RPS19BP1, ASNSD1, RPL35, TPR, PFN1, THOC3, IDH3B, NUP133, NUCLEOLIN, TRMT112, ATP6V1A, BRAT1, CDK4, NACA, RPL18A, SLC25A11, YWHAH, SPATS2L, LMNB2, CSTF1, AARS1, RPL35A, SIRT1, CCT5, FAM111B, TARBP2, OBI1, GTSE1, RNH1, RAN, HEATR1, RPL26, SF1, RPS28, RPL11, LGALS7, ELOC, RAB18, PSMB2, KIFAP3, OTUD4, HMGN1, MMS19, PRPF4, COPG1, SCFD1, TSR1, FHL1, RPA3, GOLGA4, CDC73, HSPA9, DRG1, ACO2, HAUS5, ATP5ME, HSP90B1, HSPA6, RAB3GAP2, EIF3I, PURB, ATP6V1H, GTF2F1, CRYBG3, CALR, GALK1, ATG2B, PTGES3, NEFL, PRC1, EIF2S2, HNRNPDL, DDX20, RBM14, PSMD2, HSD17B12, HNRNPR, AP1B1, ALYREF, RICTOR, DDX17, SMARCA5, MRPS7, MAP4, MFAP1, ILF2, CAPZB, RNPS1, MRPS9, FHL3, CHCHD4, HECTD3, MRTO4, RLIM, CDIPT, SNRPD1, RPS27, DPM3, PHF5A, EFHD2, LIG3, RPL13, HRG, SKP1, AK2, PAK4, RBM26, TSC1, PRKDC, SRM, CHLSN, CAND1, LRPPRC, ALDH1A2, RBM27, CUL4A, GDI2, USP30, PMPCA, FKBP4, BAG2, MYEF2, TDRD3, ANP32E, SRSF5, PSMC2, MRM3, WBP11, TKT, TAOK1, HSPB1, CSTA, PRPF19, PRKCSH, YBX1, ATXN3, ZNF787, LTA4H, CHTOP, EDRF1, BCAS2, HADHA, PDIA4, LARP7, FLNB, PSMA3, TNPO1, IKBIP, PSMD11, IARS1, PPP2R2A, CTTN, GNL2, SSB, RUNDC3B, RACK1, RPL10A, PRPF31, TFB2M, CPSF6, CLIC4, TYMS, TSLIG3B, MRPL37, NDE1, GDI1, PDXDC1, SKIC3, SMU1, RPS24, RPRD1B, TOE1, AKAP8, INF2, PFAS, ZNF507, RPS7, IK, CIAO2B, SAMHD1, URI1, SYNRG, GIGYF2, NOC3L, NRDE2, SNU13, DCD, SLAIN1, CSNK1E, UBE4B, MCM7, RBBP6, GEMIN2, NOB1, ADRM1, NSD2, TAGLN2, CDC5L, FLG2, LARS1, TLE3, RARS1, LSM12, GTF3C3, UPF3B, POLD1, PHGDH, DDB1, XRCC5, EIF3D, GGCX, MAGED1, AURKB, DIMT1, BLM, PABPC4, KDM1A, C1orf35, NUFIP2, CALU, NCKAP1, WDR26, STT3A, YTHDC2, IRS4, TRIP12, RPS14, DDI2, RCN2, DHX40, ANKMY2, SMC2, TOR1AIP1, CSE1L, PARP1, PNISR, TFG, RCN1, RAD17, NUMA1, ADAR, TOP1, ZMAT2, PSMC6, TCERG1, DKC1, RBM34, COA3, SEC16A, ATXN2L, PKP2, TSHZ3, HSPA4, AASDHPPT, MACROH2A2, ENAH, NAP1L4, RRP12, POLR1C, RPS5, CENPV, RPL38, RPS13, AIP, CNN3, DSC1, TTN, MRPS21, PLS3, GBF1, EIF2B4, NUSAP1, MSI1, PRPF3, YWHAB, NUDT19, CLTA, CDK9, MRPS25, UBE2M, PSMB6, GLYR1, ELP1, CLPX, TRMT1L, LDHA, SNRPB2, RUVBL2, UTP14A, ALG1, RSL1D1, NAA15, HEXIM1, UBE2S, HNRNPAB, SEC22B, FRYL, PPIG, HSPA8, RNGTT, MOV10, EIF3B, RPN2, ACSL3, GTPBP1, TRIM4, RBBP7, EEF2, NUDC, COXFA4, HSPA5, CLUH, ZCCHC10, PSMC4, UGGT1, EEF1G, YTHDF3, TBX1, APBA2, GRSF1, CLINT1, FUBP3, NDUFS7, HAUS1, CSDE1, SEC61B, MKI67, RPA2, AHCY, RFC4, RNPEP, ZNF460, SRPK2, SUPT16H, USP10, SRSF10, ARIH1, ABCE1, DICER1, TARDBP, TPP1, CBS, CTC1, MAB21L1, RANBP10, COG1, PRMT5, EFTUD2, UBA2, ATP2B1, PPP6R3, SGPL1, YARS2, ENTR1, C8orf33, PUM1, GPATCH4, HACD3, HAUS4, GGCT, AIMP1, MATR3, U2AF1, COQ8A, UQCRC1, DCAF7, ABCF1, RPL22, HACL2, ZC3HAV1, PLK1, HUWE1, PRMT6, COPB2, POR, ACOT7, DSG2, SACK1D, PIH1D1, SNTB2, SLC25A5, FAM120A, CAPRIN1, TFIP11, ZC3H7B, SNRPA1, EDC4, PYCR2, SRSF11, ATXN10, TEKTL1, DNAJA2, TXNL1, SFPQ, RPL8, AKR7A2, RPS6, SART1, RPL34, CISD1, CEBPG, HDHD5, SSX2IP, ZC3H7A, SLK, EIF3E, PTPN11, SAMD4B, GRAMD1A, H1-10, BZW1, MED1, GSTK1, SRSF9, CNOT11, RPL26L1, ZNF326, DYNC1H1, PCM1, DR1, DHX29, KIF11, MBD3, NUP93, LPCAT1, FUBP1, MRPS34, RIOX1, WDR83, CLGN, KIF5B, ZNHIT3, GTF3C5, SPC24, EXOSC2, STUB1, XRCC6, DCLK1, FBN2, TOMM34, FDFT1, PAF1, UPF1, ANAPC1, MON2, SRSF2, RBBP4, ELOA, MTOR, LUC7L, CIRSR, PSPC1, SKIC2, AFG3L2, EIF2B5, THRAP3, EIF3H, PQBP1, FAF1, CNP, JUN, POLRMT, MRE11, ARHGEF2, NME4, YKT6, BACH2, PDIA3, FRA10AC1, PTBP2, CCNT1, SCO2, PKM, CLN6, PARN, SRP72, DDX21, GTPBP4, EXOSC6, UCHL1, ARF4, COPG2, RCC2, DNAJB6, MYH9, VCP, RPS9, RP9, GTF2I, NAP1L1, ACLY, HOOK3, LRP2, DNAJC7, RCC1, DHX37, EMG1, LMAN1, DNAJB1, KPRP, NAT10, GAPDH, TXN, EIF4G3, CTNNA1, UGP2, POLR2E, CNOT2, DCAKD, LRRC59, MRPS22, DDX56, EIF2B3, SPTAN1, RPF2, TBK1, RPL30, TP53BP2, CNOT1, PHB2, NCAPD3, ATIC, ATP2C1, EXOSC4, ZNF281, POLR2B, CCT3, GNG12, MEIS1, AGAP3, RANBP1, RPS3A, RBM17, FASTKD5, MTHFD1L, CLIC1, MAGED2, MCCC2, KRT78, NOP2, MCM6, PSMC3, DNAJC9, CSNK2A2, RPL37A, XRN2, MAP1B, PDCD6IP, NDUFAF3, CCT7, HMGN2, TUBB4B, FBXO22, PFKM, SPATS2, DDA1, SMC1A, ARFGEF3, KRT75, ALDOA, PPP6C, PTBP1, STAU2, PPP1R9A, RBM8A, SERF2, WNK1, RPL27A, SKP2, PSMD10, TIMM13, PNKP, ATP6V1B2, HK1, HMMR, KLHL21, HP1BP3, WDR6, KRT5, BMS1, GEMIN5, RPL9, CBR1, APEX1, LMNB1, MRPS5, HECTD1, SMC4, RSRC1, NCOR1, H2AC21, DDX5, PJA2, CPSF7, RBM22, CSTB, STRAP, FANCI, CWC25, H1-0, TLX1, HAX1, YLPM1, HNRNPK, NUP205, SRP19, ALDH3A2, KPNA6, NDRG3, EIF4A3, MOGS, NSMCE4A, RBM28, DDX24, KNOP1, SDE2, OAT, CCNB1, CHD1, SRPRA, SNX3, DHX33, POLR2A, CISD3, LIN28B, RPL14, PCMT1, CCT2, JAGN1, ATP5F1A, NUP98, ECHS1, KRT10, RPL23A, SHMT2, POP1, FN1, MRPS27, SSR4, PKN1, EIF3A, PDPR, TCOF1, RPL28, RPL24, PSMA5, WDR5, PLOD1, KRT16, RPL15, DDX50, ALG13, TOR1AIP2, INTS3, DCTN4, VRK3, DDX23, PYM1, RPS11, SREK1IP1, HOOK1, RRM1, PGD, OXCT1, PTCD3, GEMIN4, SYNCRIP, KHSRP, LTV1, CAP1, SNRPD2, MYCBP, AGFG1, PDS5A, FABP5, TARS1, RNF31, BYSL, LGALS3BP, KIF23, SNRPA, BTF3, CCDC86, HSPBP1, ETF1, PNN, DONSON, IDH2, HGS, NUTF2, KRT8, ATXN2, PCNA, AP1S2, AASS, EXOSC3, MRPS18B, ETFA, CMAS, DCTN2, SLIRP, RABGGTA, SRPRB, SF3B3, XPO5, AMBRA1, SF3A1, DHX16, CENPB, COX5A, PHIP, KIF4A, CACTIN, PRPF8, SARNP, HNRNPA0, ETV3, ADSL, RO60, FNBP1, AQR, VIM, AP2M1, RPS19, EEF1B2, SF3B1, MTA2, FLNA, BBS4, FBLL1, SDF2L1, EXOSC1, LRCH2, TTF2, BCAP31, EIF3K, KANK2, NAF1, PDCD2L, C19orf53, NKAPD1, SPTBN1, SWI5, MRPL43, SLX9, HNRNPF, AIFM1, CKB, RPN1, CDC7, NDUFS2, PTPN14, CAPZA1, PUM2, TBC1D4, PELO, MAZ, SEC31A, RPL7, CEP192, CTNNB1, GPRASP2, KPNA4, YTHDF1, RACGAP1, CUL2, THUMPD3, MLF2, PES1, CDC37, RPL3, RPS2, PURA, DHX35, NUP214, CEP85L, SPINT2, DHX57, SFXN1, SART3, CSNK1D, MRPS31, NOP56, RPS27L, RANGAP1, STAT3, LUC7L3, RBMX2, EML1, TUBB2B, HSPA14, PPP5C, SAP18, RRP15, C12orf57, WDR18, MEPCE, FHIP2B, DSP, CHMP2B, TSLIG3A, RRP1, SLFN11, ABHD12, LDHB, UBE2G2, HDAC2, YBEY, SMIM26, CHAMP1, OTUB1, SRSF4, FUS, TOP2A, TUBA1C, ASNS, EPS15L1, TTLL12, FASN, CS, MIB1, POLDIP2, NDUFA5, MTA1, SACM1L, FKBP8, MAP2K2, TPT1, ELOVL1, PATL1, H1-2, RALY, PPIL4, U2AF2, TDRP, UTP18, PSMA6, HNRNPD, TOMM70, RPS15A, NASP, RAVER1, SCAMP3, FLG, AP1G1, MAP7D1, NPEPPS, SLC12A2, DNM1L, PRPF38B, SALL2, RBX1, SERBP1, FSCN1, MRPL12, CLNS1A, TBL2, ELAVL1, CDK5RAP1, YBX3, PSMD6, SRP14, PBX1, RPL5, FAR1, NIPSNAP1, PSMD12, HDAC1, SUGT1, HDAC6, U2SURP, HTATSF1, FARSB, HMGA2, HSP90AB1, MTREX, TRAPPC3, MDH1, YWHAG, AAR2, AP3D1, ATP2A2, PPP1R10, EIF2S1, BROX, MCM2, STMN1, DDX41, OGA, MYH10, MEIS2, MYL6, VPS4A, CDT1, ZCCHC17, NUP155, GART, THOC2, ACAD11, BOP1, ACOD1, PRDX3, ESYT1, IGF2BP2, RPS21, NDUFB11, EMD, C1QBP, MCM3, PSMB5, NAE1, DCPH1, TBC1D15, TBCD, DCAF8, PNMA2, MRPS23, MAD2L1, GLMN, TMEM263, BAZ1A, KPNB1, HNRNPUL1, UBTF, NSUN2, CWC22, SDF2, VAPB, TRIP13, RPL19, UBAP2L, PPME1, FNTA, EIF3F, MAT2A, ZFR, PSMC5, PPP6R2, MTDH, EARS2, KPNA1, NMT1, CBFA2T2, NOC4L, AFDN, NUCKS1, POLDIP3, RRS1, EXOSC10, SNRPF, SREK1, GALNT2, MAP7D3, IGF2BP3, HNRNPH2, PFKP, PFDN6, RUVBL1, RAB3GAP1, SF3A2, DNAJA3, SNX2, PRDX4, EIF4E, TUBB2A, DDX18, PSIP1, RRP9, GPATCH8, SMARCB1, DHX30, SRSF3, RARS2, GRWD1, TPI1, UCHL5, QKI, TNPO3, SLC25A13, CCDC90B, CKAP4, TFAM, CNGB3, OTULIN, RPS23, SRP54, NOP14, IQGAP1, UBR5, HNRNPM, UBE3A, UQCRC2, MSI2, SARS2, FMR1, RFC1, RBM10, PDE12, C11orf98, IGF2BP1, SERPINH1, ERH, CDC34, RPS15, FAU, HELLS, ERGIC2, CAVIN1, SYAP1, HADHB, RBM3, ARCN1, SNW1, ELAVL2, TRAP1, CTPS1, CALML5, EXOC6, TSN, NOC2L, PFN2, BRIX1, IRF2BP2, PEG10, HSP90AA1, GCN1, SCOC, MCM4, PDCD6, AP1G2, RPL10, DSG1, KRT77, CRKL, CCDC124, NLE1, CLTC, IRAK1, ZSWIM8, CPVL, CAPZA2, H4C1, PSMD7, PRRC2A, HOMER1, INTS2, G3BP1, TERF2IP, TP73, FARP2, OLA1, MAD1L1, ACAT1, CA2, ELMOD1, METTL17, CDK2, TTC27, NDUFB10, NIPSNAP2, SIK3, PRPF38A, APEH, RBM12, TRAM1, CTNND1, INIP, PPFIBP1, SLC39A14, PHKG2, EIF6, MAPRE1, MTPAP, STX18, TARS2, ERAL1, LTN1, COPB1, NUBP2, RPS3, HDLBP, DYNC1LI1, CHAF1B, P4HB, TMA7, LMF2, TOMM20, H1-4, GATAD2B, COQ8B, RRBP1, KTN1, SRRM1, IPO4, WDR3, DNAJA1, IGBP1, LARP4B, RPL12, SNRNP200, SDF4, USP9X, TERF2, PRPF6, ERP44, OGT, CTU2, VPS29, PRKCA, ENY2, PPP2R1A, SNRNP70, EWSR1, TJP2, SEC23B, NUB1, MT-CO2, XPOT, RECQL4, NELFE, PWP1, CHD4, NOP58, CAMSAP2, TPD52L2, PFDN1, NONO, USP11, CMPK1, RFC5, ATP5F1B, SQOR, HRNR, PABPN1, SEC23IP, CEP170, PAIP1, STIP1, VCL, RPL36, PPP6R1, RPL21, IPO8, PUS1, SERPINB6, EIF4G1, LONP1, IQSEC1, ARL6IP4, RBM39, EHD4, NOLC1, DARS2, ATP5IF1, EPPK1, RPA1, KRT1, SND1, LARP1, EPB41, CCDC138, ALDH16A1, NDUFS1, EIF4G2, FKBP5, PA2G4, CIAO1, SCD, TRIM25, UTP20, DNAJB11, PIGK, PHF10, MRFAP1, PDHX, FDPS, FANCD2, PYGL, IPO13, COPA, BUB3, VAPA, KIF2A, PRKRA, CLASRP, SIPA1L2, PBX3, RPL27, KLC1, HDGFL2, ESYT2, NCLN, NDRG1, NUDT21, EIF2A, DARS1, FARSA, CANX, GMPS, CMSS1, IGF2R, CASP14, USP5, SLC16A1, DIABLO, SQSTM1, NDUFAF4, EIF3L, CFAP20, SRRM2, ARL2BP, MCM5, GATAD2A, KRT2, PBX2, NCAPH2, HSPD1, ZRANB2, SF3B6, KRT14, EPB41L3, PHF6, TLN1, ENO1, HELZ, UNC45A, SRRT, RPS25, AHSA1, AIMP2, TWNK, HNRNPU, RPL6, AAMP, PRDX1, PITRM1, APC, KRR1, MSN, CNDP2, HNRNPL, PRDX2, RECQL, BCLAF1, PSMB7, COPS4, RPS20, TECR, ELOB, DDX55, SIK2, RIOK3, PSAT1, AGAP1, MED20, NCAPG, SF3B2, SV2A, MSH6, CCT8, AARS2, DAP3, CNBP, EIF4H, CMBL, TUBB6, HNRNPH1, NKRF, CDC42EP1, PGK1, PSMC1, DSTN, NUP50, GPATCH1, FTSJ3, SF3A3, KBTBD6, RPL32, RPS18, SFXN4, GPI, CKAP5, SLC25A3, RBM25, GEMIN6, FIP1L1, LRRC40, H2BC26, ATP5MF-PTCD1, RPS12, RSRC2, RBBP5, LAMTOR4, KPNA3, PPP4R3A, ARID3B, SSRP1, UBE2K, INTS9, SRSF7, CEP170B, EBNA1BP2, PTPN13, NDUFS3, RFC2, KRT18, PDLIM7, TBL3, RAB35, DOCK7, PSMA2, OBSL1, POF1B, WDR77, RPL31, DNAJB12, RPL18, ACADM, TSPYL1, LNX2, ZNF66, PUM3, PML, ATP5PB, AAAS, ACIN1, AP2B1, FLII, INTS14, MAP7, AFG2B, TEX10, GNL3, HLTF, IPO9, HIGD1A, TCP1, DEK, ZC3H18, XPO1, NCAPH, PPFIA1, FBL, SNRNP27, GTF2F2, TUBB4A, LARP4, NPM1, NPM3, HDAC3, HMGCS1, RPL4, STAU1, DYNLL1, SPTLC1, DDX47, CLPB, RPLP2, SRSF1, TRABD, MLST8, YIPF5, RPL7L1, LRRC47, S100A8, PPIA, CKAP2, PSMF1, CUL1, XPO7, MTCL1, TWF1, DNAJC10, CBX5, TPP2, MRPL28, ANKRD13A, HAUS6, CHCHD3, KARS1, LSM14A, RPL23, SNX1, EEF1D, TTC4, ANP32A, YY1, PFKL, DIS3, DDX39A, ACTN4, SNAPIN, GANAB, RPAP3, TRIM28, MCC, SRPK1, TFRC, MACROH2A1, SPAG5, CIRBP, DNTTIP2, CWF19L1, API5, YTHDF2, RDH11, CIP2A, ATP5MG, METTL16, PDLIM1, MSH2, POLR2C, CCAR2, ARFGAP1, HSD17B4, SLC7A5, PHF8, DIAPH1, HERC5, DNAAF5, LBR, KRT9, SEC13, HSPA2, MRPS15, ADH5, KIF2C, RCL1, GLOD4, SNRPD3, CYB5R3, RBM42, PNP, SLU7, PSMD8, KRT19, GPS1, FDXR, GSTO1, BAZ1B, SGTA, PSME3, ITPA, CUX1, ZC3H15, TAF6, RPL36AL, CBX3, OCRL, PGLS, NTMT1, TMX1, FXR2, TBX2, DYNC1LI2, CCT6A, RTCB, SSR3, PNO1, RPL37, PPP1R15B, HSPH1, SLC25A21, DDOST, GOT2, TICRR, YWHAZ, NDUFA9, SDHA, NES, FAM193B, RPL29, AFG2A, MRPS11, JUP, SFN, YWHAQ, NXF1, PRRC2C, ZNF598, MKRN2, MYBBP1A, EPRS1, TRPC4AP, TMA16, TSHZ1, DNMT1, PSMB4, COX4I1, NCBP1, WDR62, PCBP1, TMED10, RUNX1, TIMM44, PPM1G, MDC1, PUF60, OPA1, USO1, RFC3, USP7, HAT1, PCNT, MRPL10, PRMT1, BRD2, CASC3, AP2S1, BLTP3A, ARG1, VPS35, PRPF40A, IPO5, SRP9, ABCF2, SSBP1, DHX36, DHX9, KIF13B, EIF3G, SMG7, POLE3, PSMA4, NVL, DMPK, CCAR1, NUP107, NUP153, VARS1, DHX15, DDX46, CUL4B, XRCC1, ZCCHC8, CYRIB, PPIB, GPN1, TUBGCP2, PWP2, SON, SLC25A10, ARPC1B, DCTPP1, RPS29, PFDN2, PSMD1, DPM1, SLC3A2, TCF25, TES, CRABP2, ARGLU1, KRI1, SCO1, TCEANC, LANCL1, CARM1, TNPO2, PDIA6, CSRP2, PSMD3, EIF3M, HNRNPH3, UBA1, SEC24C, PHB1, RTRAF, MRPS6, RPS8, CCSER2, EPB41L2, AP3S1, VPS26A, HMGN4, ATP1A1, CAD, STOML2, PSMD13, MRPS26, PDLIM5, PAXBP1, PLRG1, LRRFIP1, FAF2, NCAPD2, TIMM50, NCBP2, TMEM33, HK2, PSMA1, EIF5B, H1-3, AUP1, HNRNPA3, LYAR, TXNDC5, AP3B1, SDAD1, PGAM5, DDX1
Column: pone.0268149.s011.xlsx-per_proteinGroups-Gene_names
Caption: Supplementary raw data table: Mass spectrometry.(XLSX)  Click here for additional data file

Paper: PMC9681113
